Paper: PMC5456395
Source: Rummagene, which extracts columns of genes from supplementary tables. Genes are given as human symbols even where the study used another organism, and not in the table's order.

Column: pone.0178821.s018.xlsx-CHROMATIN_REMODELLING-CHROMATIN_REMODELLING
Caption: disassembly, DNA modifying enzymes and proteins that bind modified DNA, furthermore histone modifying enzymes (**S5 Table**)  Chromatin remodelling, histone chaperone, histone modifying enzyme and DNA modification gene sets compiled for GSEA.(XLSX)  Click here for additional data file
Genes (91): ACTB, ACTL6A, ACTL6B, ACTR5, ACTR6, ACTR8, ARID1A, ARID2, ATRX, BAZ1A, BAZ1B, BAZ2A, BAZ2B, BPTF, BRD8, BTAF1, CECR2, CHD1, CHD1L, CHD2, CHD3, CHD4, CHD5, CHD6, CHD7, CHD8, CHD9, CHRAC1, DAXX, DMAP1, EP400, EPC1, EPC2, ERCC6, ERCC6L, ERCC6L2, GATAD2A, GATAD2B, HDAC1, HDAC2, HELLS, HLTF, ING3, INO80, INO80B, INO80C, INO80D, INO80E, KAT5, MBD3, MCRS1, MEAF6, MORF4L1, MORF4L2, MRGBP, MTA1, MTA2, MTA3, NFRKB, PBRM1, POLE3, RAD54B, RAD54L, RAD54L2, RBBP4, RBBP7, RSF1, RUVBL1, RUVBL2, SHPRH, SMARCA1, SMARCA2, SMARCA4, SMARCA5, SMARCAD1, SMARCAL1, SMARCB1, SMARCC1, SMARCC2, SMARCD1, SMARCD2, SMARCD3, SMARCE1, SRCAP, TFPT, TRRAP, TTF2, UCHL5, VPS72, YEATS4, ZNHIT1

Column: pone.0178821.s018.xlsx-HISTONE_CHAPERONES-HISTONE_CHAPERONES
Genes (24): ASF1A, ASF1B, CABIN1, CHAF1A, CHAF1B, HIRA, HIRIP3, HJURP, NAP1L1, NAP1L2, NAP1L3, NAP1L4, NAP1L5, NASP, NPM1, NPM2, NPM3, NUCLEOLIN, SET, SSRP1, SUPT16H, SUPT6H, TSPYL2, UBN1

Column: pone.0178821.s018.xlsx-HISTONE_MODIFYING_ENZYMES-HISTONE_MODIFYING_ENZYMES
Genes (132): ASH1L, ATAT1, AURKB, BMI1, CARM1, CLOCK, CREBBP, CSNK2A1, DOT1L, EHMT1, EHMT2, ELP3, EP300, EZH1, EZH2, FBXL19, GTF3C4, HASPIN, HAT1, HDAC1, HDAC10, HDAC11, HDAC2, HDAC3, HDAC4, HDAC5, HDAC6, HDAC7, HDAC8, HDAC9, JARID2, KAT2A, KAT2B, KAT5, KAT6A, KAT6B, KAT7, KAT8, KDM1A, KDM1B, KDM2A, KDM2B, KDM3A, KDM3B, KDM4A, KDM4B, KDM4C, KDM4D, KDM4E, KDM5A, KDM5B, KDM5C, KDM5D, KDM6A, KDM6B, KDM7A, KDM8, KMT2A, KMT2B, KMT2C, KMT2D, KMT2E, KMT5A, KMT5B, KMT5C, MECOM, NCOA1, NCOA3, NSD1, NSD2, NSD3, PHF2, PHF8, PRDM1, PRDM10, PRDM11, PRDM12, PRDM13, PRDM14, PRDM15, PRDM16, PRDM2, PRDM4, PRDM5, PRDM6, PRDM7, PRDM8, PRDM9, PRMT1, PRMT2, PRMT3, PRMT5, PRMT6, PRMT7, PRMT8, RING1, RIOX1, RIOX2, RNF20, RNF40, RPS6KA4, RPS6KA5, SETD1A, SETD1B, SETD2, SETD3, SETD4, SETD5, SETD6, SETD7, SETDB1, SETDB2, SETMAR, SIRT1, SIRT2, SIRT3, SIRT4, SIRT5, SIRT6, SIRT7, SMYD1, SMYD2, SMYD3, SMYD4, SMYD5, STK4, SUV39H1, SUV39H2, TAF1, TAF1L, UBE2E1, UTY

Column: pone.0178821.s018.xlsx-DNA_MODIFICATION-DNA_MODIFICATION
Genes (18): DNMT1, DNMT3A, DNMT3B, DNMT3L, MBD1, MBD2, MBD4, MECP2, TDG, TET1, TET2, TET3, UHRF1, UHRF2, ZBTB33, ZBTB38, ZBTB4, ZFP57

Column: pone.0178821.s019.xlsx-Blatt1-Primers_were_selected_using_the_qPrimerDepot_-_A_quantitative_real_time_PCR_primer_database_http_primerdepot_nci_nih_gov
Caption: the results of gene expression array experiments, quantitative RT-PCR was performed (S12 Fig and **S6 Table**)  qRT-PCR primer sequences, genomic locations, GC%, Tm, and estimated cDNA and genomic amplicon sizes.(XLSX)  Click here for additional data file
Genes (21): ATRX, BAZ1B, BAZ2A, CHAF1A, CHD4, CHD7, DNMT1, DNMT3B, ERCC6, HDAC2, KAT2B, KDM2B, LMNB1, NPM1, NPM3, NUCLEOLIN, PRMT5, PSG4, SMARCA1, SUV39H1, TFRC
